Gene lists read by software from the paper's tables and supplementary files (Rummagene). Names were converted to human gene symbols, whatever the organism studied; row order is not kept.

Genes (37): ACOD1, ACTA1, ADGRE1, ANKRD1, APELA, CCL22, CYP4F22, ECEL1, ESPN, FBXO39, IFIT1, IFIT5, IFNG, ITGBL1, KCNK10, KCTD16, LAMP3, LSR, MS4A7, MS4A8, NEURL3, NTNG2, ODAD1, OSCAR, OXTR, P2RY12, PON3, PTPRO, PYGM, RPS14, S100A12, SERPINB1, TAPBPL, THRSP, TLR8, TOPAZ1, TXK
Column: fcell-08-603392.nxml--gene_name
Caption: up/downregulated genes, including IFIT1, ITGBL1, IFNG, TLR8, IFIT5, SERPINB1, and CCL22, were presented in **Table 3**  The top 20 up/downregulatory colonic gene expressionsUpregulatedNEURL3PTPROMS4A7IFIT1ITGBL1OSCARACOD1OXTRIFNGPON3cC1QAFBXO39TLR8THRSPMS4A8TOPAZ1P2RY12IFIT5ADGRE1S100A12DownregulatedGIFRPS14ESPNNTNG2SERPINB1TAPBPLAPELACCL22LAMP3KCNK10ACTA1KCTD16ANKRD1ECEL1LSRCCDC114TXKPYGMKCNQ1OT1_1CYP4F22

Paper: PMC7773786
